Paper: PMC7493132
Gene lists read by software from the paper's tables and supplementary files (Rummagene). Names were converted to human gene symbols, whatever the organism studied; row order is not kept.

Column: main.nxml--lncRNA
Caption: 5A. The top 20 cis-regulated lncRNA and mRNAs in severe TBI were listed in **Table 7**  Top 20 Cis Regulated lncRNA and mRNA in Severe TBIMARC1ACER3KCNJ15ACSL1GBP5C5orf67VCANPOU5F1MAN1A1CEBPACST7PGDMS4A6AFOSL2ST6GALNAC3TRIM25MX1CKAP4ZNF438ST3GAL4
Genes (10): ADAMTS2, ALOX15, CD177, HPR, IFIT1, NECAB1, OLAH, OLIG2, PRSS33, SIGLEC8

Column: main.nxml--mRNA
Genes (19): ACER3, ACSL1, CEBPA, CKAP4, CST7, FOSL2, GBP5, KCNJ15, MAN1A1, MS4A6A, MTARC1, MX1, PGD, POU5F1, ST3GAL4, ST6GALNAC3, TRIM25, VCAN, ZNF438
